Paper: PMC8634376
Source: Rummagene, which extracts columns of genes from supplementary tables. Genes are given as human symbols even where the study used another organism, and not in the table's order.

Column: FNR-65-5623.nxml--Target_name
Caption: of IL6, SRC, MAPK3, MAPK1, EGFR, VEGFA, HRAS, CASP3, SARS-CoV-2 ACE2, SARS-CoV-2 3CLpro, respectively, (**Table 2**)  Molecular docking of main active ingredients of semen armeniacae amarum and corresponding targetsIL6SRCMAPK1MAPK3VEGFAEGFRHRASCASP3SARS-CoV-2 ACE2SARS-CoV-2 3CLpro
Genes (8): MAPK3 EGFR HRAS VEGFA MAPK1 SRC IL6 CASP3
